Gene lists read by software from the paper's tables and supplementary files (Rummagene). Names were converted to human gene symbols, whatever the organism studied; row order is not kept.

Genes (10): BTRC, GRIA1, GRIN3A, RNF150, SEZ6L, SORCS3, TCP11L1, TENM3, VAT1L, XKR4
Column: 12859_2020_3753_MOESM3_ESM.docx-0-TENM3-Module
Caption: predicted the transcription level of the downstream genes in the identified modules (Additional file **3**)  Additional file 3: Modules

Genes (6): ARFGEF1, CNTNAP2, FREM3, HECW2, MAS1, NRXN3
Column: 12859_2020_3753_MOESM3_ESM.docx-1-NRXN3-Module
Caption: predicted the transcription level of the downstream genes in the identified modules (Additional file **3**)  Additional file 3: Modules

Genes (8): ANK2, DLG2, HMG20A, LMO7, LRRC4C, MYH10, PTPRK, RTF1
Column: 12859_2020_3753_MOESM3_ESM.docx-2-MYH10-Module
Caption: predicted the transcription level of the downstream genes in the identified modules (Additional file **3**)  Additional file 3: Modules

Genes (8): DLG2, FBXO32, LRRTM3, PEX5L, SORT1, STARD13, TGOLN2, ZBTB43
Column: 12859_2020_3753_MOESM3_ESM.docx-3-PEX5L-Module
Caption: predicted the transcription level of the downstream genes in the identified modules (Additional file **3**)  Additional file 3: Modules

Genes (89): ACACA, ALDH5A1, ARFGEF3, ARRDC1, BLTP1, BTRC, CACNB2, CAMTA1, CBR4, CCDC39, CEP170, CHRNA7, CNTN3, COMT, CREB1, CREBRF, CRKL, CUL3, DACH1, DLG2, DNASE1L2, DORIP1, EYS, FHIP2A, FMN1, FSD1L, FUT9, GABRB3, GFOD1, GRIA1, GRIN2A, IPO9, ITM2B, ITSN1, KCND3, KCNQ5, KLF12, KPNA1, LUZP1, MAMDC4, MARF1, ME1, MFAP3, MINDY2, MKLN1, MMP16, MYH10, MYO19, NAP1L1, NR3C2, NRXN3, NTRK3, OSBPL10, PAQR9, PBX1, PCNX1, PHLDA1, PIAS2, PIK3CB, POLL, POMT1, PRUNE2, PTPN3, PTPRG, RIF1, SACS, SDF4, SLC4A8, SON, SPOUT1, STARD13, STK38L, SYNE1, TENM3, TLCD4, TLK1, TMEM170B, TNKS, UBXN7, USF3, VIRMA, VPS13A, VPS37A, XPO7, ZDHHC2, ZEB1, ZMYND11, ZNF721, ZNF804A
Column: 12859_2020_3753_MOESM1_ESM.docx-0-MAPPED_Gene
Caption: Fig. 2a, blue colored nodes are SCZ-associated genes reported in previous studies (Additional file **1**)  Additional file 1: Table 1. Previously identified SCZ-associated genes with in/outdegree in this study. Table 2. List of the genes influenced by genetic variants or IVs together with in/out-degrees. Table 3. Loss of mediator genes with biased expression in the human brain and their upstream and downstream genes in the network. Table 4. Interactions of the proteins encoded by the loss of mediator genes and upstream and downstream genes in Table 3. Table 5. Genes with loss of mediator expressed in different human tissues together with their downstream and upstream genes. Table 6. Interactions of the proteins encoded by the loss of mediator genes and their upstream and downstream genes in Table 5

Genes (85): ALDH5A1, ARFGEF3, ARRDC1, BLTP1, BTRC, CACNB2, CAMTA1, CBR4, CEP170, CHRNA7, CNTN3, COMT, CREB1, CREBRF, CRKL, CUL3, DLG2, DNASE1L2, DORIP1, EYS, FHIP2A, FMN1, FSD1L, FUT9, GABRB3, GFOD1, GRIA1, GRIN2A, IPO9, ITM2B, ITSN1, KCND3, KCNQ5, KLF12, KPNA1, LUZP1, MAMDC4, MARF1, ME1, MFAP3, MINDY2, MKLN1, MMP16, MYH10, NAP1L1, NR3C2, NRXN3, NTRK3, OSBPL10, PAQR9, PBX1, PCNX1, PHLDA1, PIAS2, PIK3CB, POLL, POMT1, PRUNE2, PTPN3, PTPRG, RIF1, SACS, SDF4, SLC4A8, SON, SPOUT1, STARD13, STK38L, SYNE1, TENM3, TLCD4, TLK1, TMEM170B, TNKS, UBXN7, USF3, VIRMA, VPS13A, VPS37A, XPO7, ZDHHC2, ZEB1, ZMYND11, ZNF721, ZNF804A
Column: 12859_2020_3753_MOESM1_ESM.docx-0-Gene

Genes (43): C2CD2, CEBPZOS, DHTKD1, DNAJA4, DPH3, DXO, E2F3, ENGASE, FARSB, FPGT-TNNI3K, GLIS2, IDH2, KLF5, LIN37, MDM2, MPPED2, MRNIP, NES, PARP11, PCDH11X, PCDHB10, PHLDA1, POFUT1, PPCDC, PYROXD2, RAB6D, RNFT1, TAS1R3, THBS3, TMCO6, TMPRSS11A, TNFAIP2, TNKS, TRMT5, TUBE1, ULK2, USH2A, VARS2, VAT1L, ZNF273, ZNF408, ZNF527, ZNF92
Column: 12859_2020_3753_MOESM1_ESM.docx-1-Gene

Genes (43): C2CD2, C2orf81, DACH1, DHTKD1, DNAJA4, DPH3, DXO, E2F3, ENGASE, FARSB, FPGT-TNNI3K, GLIS2, IDH2, KLF5, LIN37, MDM2, MPPED2, MRNIP, NES, PARP11, PCDH11X, PCDHB10, PHLDA1, POFUT1, PPCDC, PYROXD2, RNFT1, TAS1R3, THBS3, TMCO6, TMPRSS11A, TNFAIP2, TNKS, TRMT5, TUBE1, ULK2, USH2A, VARS2, VAT1L, ZNF273, ZNF408, ZNF527, ZNF92
Column: 12859_2020_3753_MOESM1_ESM.docx-1-Symbol

Paper: PMC7579819
